Source: Rummagene, which extracts columns of genes from supplementary tables. Genes are given as human symbols even where the study used another organism, and not in the table's order.

Genes (17): AGR2, AQP5, BTNL9, CDKN2A, CLDN3, CPED1, FABP4, FMO2, GNG11, IL33, NDRG4, PDK4, PHLDA2, SFN, SPDEF, TOX3, ZDHHC9
Column: oncotarget-08-104831.nxml--Gene
Caption: of microRNAs and 8 downregulated genes, shown in Figure 1B, indicates that there were **10**  Genes selected between differentially expressed genes and putative targets of microRNABTNL9CPED1FMO2IL33NDRG4PDK4

Genes (11): AQP5, BTNL9, CLDN3, CPED1, FABP4, FMO2, GNG11, NDRG4, PHLDA2, SFN, SPDEF
Column: oncotarget-08-104831.nxml--Functions

Genes (7): AGR2, CDKN2A, IL33, PDK4, TOX3, UPP1, ZDHHC9
Column: oncotarget-08-104831.nxml--Genes

Genes (6): BTNL9, CPED1, FMO2, IL33, NDRG4, PDK4
Column: oncotarget-08-104831.nxml--Predicted_targets

Paper: PMC5739604
